Gene lists read by software from the paper's tables and supplementary files (Rummagene). Names were converted to human gene symbols, whatever the organism studied; row order is not kept.

Genes (5): EIF4E, EIF4E2, EIF4G1, EIF4G2, EIF4H
Column: 41467_2025_57257_MOESM4_ESM.xlsx-Fig_2c-Fig_2c

Paper: PMC11880360
